Source: Rummagene, which extracts columns of genes from supplementary tables. Genes are given as human symbols even where the study used another organism, and not in the table's order.

Genes (26): ACSS3, ANKRD6, APBB1, ATP1B2, C7, CORO2B, EFNB3, FAM110B, FAT4, FGF14, FLRT2, GFRA1, IL33R, ITIH5, MAPK10, NOVA1, PLN, RASD2, RGS5, RTL5, SCN4B, SPAG16, SUSD5, TIPE3, TMEM108, VTN
Column: aging-15-204794-s004.pdf-0-Symbol
Caption: and 87 mRNAs. Additionally, Unicox analysis was conducted, targeting the nodes in this subnetwork (**Supplementary Table 3**)

Genes (87): ACSS3, ADAMTS8, AGT, AKAP6, ALPK3, ANKRD6, APBB1, ATP1B2, BCAM, BMF, C7, CACHD1, CACNA1E, CACNG4, CAPN6, CAPS, CBFA2T3, CD1C, CFAP221, CILP2, CLSTN2, CLU, COL4A5, CORO2B, CPM, CTSF, CTTNBP2, DACT3, ECRG4, EFNB3, ERP27, FAM110B, FAT4, FBXL22, FGF13, FGF14, FIGN, FLRT2, GBGT1, GFRA1, GGT7, GJC1, HLF, HOMER2, IL33, IL33R, INSYN1, ITIH5, LONRF2, LRRN1, MAPK10, MLH1, MPP2, NIBAN1, NMNAT2, NOVA1, NPHP1, NRXN3, OBSL1, OGN, P2RY1, PALM2AKAP2, PHYHD1, PLIN4, PLN, PRELP, PRICKLE2, PTN, RASD2, RGS5, ROBO2, RTL5, SCN4B, SEMA3E, SHISAL1, SOBP, SPAG16, SRPK3, SUSD5, SYNGR1, TACR2, TIPE3, TMEM108, VTN, ZBTB16, ZNF568, ZNF793
Column: aging-15-204794-s003.docx-0-Genes
Caption: 13,334 edges and 895 nodes (808mRNA, 44 miRNAs and 43 lncRNAs), is shown in **Supplementary Table 2**

Genes (86): ACSS3, ADAMTS8, AGT, AKAP6, ALPK3, ANKRD6, APBB1, ATP1B2, BCAM, BMF, C7, CACHD1, CACNA1E, CACNG4, CAPN6, CAPS, CBFA2T3, CD1C, CFAP221, CILP2, CLSTN2, CLU, COL4A5, CORO2B, CPM, CTSF, CTTNBP2, DACT3, ECRG4, EFNB3, ERP27, FAM110B, FAT4, FBXL22, FGF13, FGF14, FIGN, FLRT2, GBGT1, GFRA1, GGT7, GJC1, HLF, HOMER2, IL33, IL33R, INSYN1, ITIH5, LONRF2, LRRN1, MAPK10, MLH1, MPP2, NIBAN1, NMNAT2, NOVA1, NPHP1, NRXN3, OBSL1, OGN, P2RY1, PHYHD1, PLIN4, PLN, PRELP, PRICKLE2, PTN, RASD2, RGS5, ROBO2, RTL5, SCN4B, SEMA3E, SHISAL1, SOBP, SPAG16, SRPK3, SUSD5, SYNGR1, TACR2, TIPE3, TMEM108, VTN, ZBTB16, ZNF568, ZNF793
Column: aging-15-204794-s003.docx-0-genecode
Caption: 13,334 edges and 895 nodes (808mRNA, 44 miRNAs and 43 lncRNAs), is shown in **Supplementary Table 2**

Genes (6): ACSS3, ANKRD6, CORO2B, FAM110B, IL33R, SPAG16
Column: aging-15-204794-s006.pdf-0-Gene
Caption: for 5 s and 60° C for 30 s. The primers are listed in **Supplementary Table 5**

Genes (8): FAM110B, FAT4, FLRT2, PLN, RTL5, SCN4B, SUSD5, TIPE3
Column: aging-15-204794.pdf-10-APBB1

Paper: PMC10292885
